Source: Rummagene, which extracts columns of genes from supplementary tables. Genes are given as human symbols even where the study used another organism, and not in the table's order.

Genes (7): VSIR, MAP1LC3A, IFI16, MTX2, DRAM1, CD40, BCL2
Column: cancers-13-02219.nxml--Gene
Caption: data of the above three steps are listed in Table 2, Table 3 and **Table 4**  Cox regression analysis for OS per individual gene in CoMMpass databaseMAP1LC3ADRAM1BCL2CD40VISTAMTX2IFI16

Paper: PMC8124446
